Paper: PMC6141031
Gene lists read by software from the paper's tables and supplementary files (Rummagene). Names were converted to human gene symbols, whatever the organism studied; row order is not kept.

Column: nihms-1503255.nxml--Surface_Marker
Caption: (MFI) of each of the cell populations shown in Figure 1 is provided in **Table 1**  Surface Marker Expression on IgM Memory Cells (MFI)T-betCXCR3CD11bCD73CD86CD80PD-L2FcγRIIbCD95BAFF-RTACICD19CD38ICOS-L
Genes (12): CD19, CD38, CD80, CD86, CXCR3, FAS, ICOSLG, NT5E, PDCD1LG2, TBX21, TNFRSF13B, TNFRSF13C
